Gene lists read by software from the paper's tables and supplementary files (Rummagene). Names were converted to human gene symbols, whatever the organism studied; row order is not kept.

Genes (18): SLC17A5, SLC25A31, SLC25A44, SLC26A11, SLC12A9, SLC25A20, SLC4A8, SLC4A4, SLC4A10, SLC3A2, SLC25A6, SLC38A9, SLC25A5, SLC29A1, SLC25A3, CCL21, SLC27A1, SLC38A7
Column: iovs-61-5-47.nxml--Average_Abundance_Ratio_CST_Mature_2
Caption: or <0.5 abundance ratios—(abundance in CST cHCECs)/(abundance in the mature cHCECs)—are summarized in the **Table**  Mature and CST cHCEC Abundance Ratios for SLC Transporter Family ProteinsSLCSLC25A13SLC25A10SLC7A14SLC9A1SLC44A1SLC2A13SLC12A1SLC25A42SLC25A18SLC4A1APSLC16A2

Genes (11): SLC25A18, SLC2A13, SLC4A1AP, SLC25A42, SLC25A13, SLC7A14, SLC9A1, SLC44A1, SLC25A10, SLC12A1, SLC16A2
Column: iovs-61-5-47.nxml--Unnamed_4

Paper: PMC7405722
